Gene lists read by software from the paper's tables and supplementary files (Rummagene). Names were converted to human gene symbols, whatever the organism studied; row order is not kept.

Genes (438): SRPK1, PEMT, VPS33A, INPP5E, SNF8, PPM1L, DNM3, CHTF18, MASTL, TBP, FA2H, CAMKK1, TUBA8, CYB5R4, TUBA3E, SETD5, SENP1, HLTF, SMARCB1, POLR1C, TBPL1, PTPA, GOT2, TUBAL3, ISG20L2, TSG101, WRN, NEK3, EIF4E3, CCNB1, SUV39H2, PPM1G, ALAD, ERCC2, SLU7, UBR1, CCNC, PIK3C2B, KATNAL1, DNAJA4, RTF1, TP53RK, SEC14L4, MCM7, TENT4B, THNSL2, CFDP1, ACTL6A, RAD51D, APTX, PIGU, INPP5F, PDE12, FUS, ATAD2B, PPIP5K1, RHOQ, SENP5, NEK2, COX5A, WDR4, STK16, SLC30A3, BUB1B, YEATS2, RAD50, CDC23, TAF9, TOP3B, NIPBL, KAT6A, DCPS, MAP2K2, CCNL2, MAPRE1, UBE2S, DNAJA1, SUPT3H, CDK12, ATR, USP30, ATP6V1A, RAD54B, H4C4, GOT1L1, CCNK, CCNA1, AVL9, NEK1, SEC22A, MAP2K3, KRAS, ORMDL2, DOT1L, VPS33B, ATAD5, UBE2A, RPA4, RFC3, SETDB2, MAPK3, SENP3, SMC3, WDHD1, GGA2, RNF20, SEC14L3, CDC42, TUBA3D, UBE2O, TOM1L2, PPP1CB, MORF4L1, TOP1MT, SUMO3, DTYMK, PIK3C2A, NEK5, MSH2, SURF4, RRAS, PRDX3, CDK11B, SLC38A8, H3-5, CCNB3, TPM4, IGBP1, TOP3A, NAA10, POLM, SLC9A3, SEC14L1, RRAS2, AMN1, SNX6, RBSN, VPS18, PSMD4, PIK3C2G, RAD54L, MSL3, CDK9, XPO5, ZFYVE21, UBE2B, RANGAP1, KMT2E, H2AZ1, NAA16, PPP1CA, RANGRF, CHAF1A, ATAD2, SNX2, POLD1, USP14, TOM1, CCNT1, MAP2K5, YEATS4, TUBA3C, CNOT2, LIPT1, EEF1G, PPM1N, TRMT61A, NUP107, BTF3, ATRX, GOT1, CSNK2B, PIKFYVE, NAA20, PPP2R2A, PPP1CC, RAD18, UBC, CNOT8, KAT8, SLC30A10, ING4, VPS4A, PRKDC, SNX1, EID3, TAF15, TOM1L1, RFC2, CCNO, MAP2K1, ING3, RNASEH2A, DSCC1, RPL27, CDK10, NAA15, H3-4, REXO4, USP8, ZFYVE28, RHPN1, SYNJ2, FBXL14, GGA3, MAPK9, TDP1, RNF40, RAD51C, ACTR6, RFC1, FAU, SUMO2, RAD23A, PRDX4, ANGEL1, H4C7, EIF4E2, ATP2A2, USP5, TPM3, CARNMT1, SETDB1, STRIP2, MAPK4, TIMELESS, CCNA2, CHAF1B, SLC30A1, GGA1, SMPD2, PPIP5K2, SC5D, MAP2K4, AEN, ISG20, RAD52, MAPK1, ORMDL3, PPCDC, USP50, USP36, GET3, SLC2A6, STRIP1, VPS4B, MAPK8, LSM7, MAPK14, RABGGTB, TAF13, SLC30A4, MAPK7, DNTT, CCNT2, H3-3A, EIF4E1B, ING1, NLK, ATP2C2, UBR5, KATNA1, PLAA, NAA11, CNOT6L, RHOJ, POLD2, CCNL1, CNOT7, ARPC3, SRPK3, SUMO1, ANGEL2, SACM1L, SIRT1, FBXL15, PHKG2, SLC30A2, SYNJ1, EHMT2, HIRA, DNAJA2, KAT6B, RPA2, PAK6, RPA1, PPM1E, H3-3B, ING2, SMC1B, NRAS, TENT4A, RECQL, UBR3, USP42, GTPBP8, SEC14L6, SNX32, TPM2, LIG3, H4C9, MAPK15, TAF9B, SLC38A7, DDX11, TAF6, TOP1, CCNQ, SUV39H1, DMAP1, EHMT1, TBPL2, TTF2, EIF4E, BRIP1, NEK11, SEC22C, CNOT6, PNKP, SEC14L2, H4C12, GUF1, CDC73, MAP2K6, MAPK6, SLC9A8, CCS, USP13, SOD1, RPS20, HUWE1, ORC2, ORMDL1, UBE2Z, ACTR5, SLC9A6, SLC9A9, RAD51, DNAJB11, ATP2A1, KAT7, TAF6L, CDC20B, TPM1, EXO1, PPM1B, THNSL1, ASF1B, PGGT1B, RPL32, ACTL6B, SPTLC1, ERCC1, PPM1F, FBXL16, NSUN2, SRPK2, PRDX2, ING5, POLL, CHEK2, ERCC4, BIRC6, RAD23B, SUMO4, RAD51B, PPP2R2D, CDK11A, ASF1A, SOD3, TSTD1, XRCC3, TAF12, SMC1A, UBD, FZR1, RTEL1, SEC14L5, JAZF1, USP17L2, SLC30A8, SLC2A8, NSMCE4A, RAD54L2, PIK3C3, PPM1A, USP17L5, PIF1, POLR3K, MAPK10, H2AZ2, UBR2, DNA2, RAD17, MAP2K7, MAPRE3, RHPN2, CDC20, MORF4L2, MAPK11, ANAPC10, CAMKK2, PPP2R2B, NOC4L, HRAS, KATNAL2, PPM1K, EWSR1, MRE11, STK11, CCNB2, BUB1, ISG15, NOCT, ACTR8, SNX5, DNM1, LIG1, BTF3L4, PAK5, MAPRE2, VPS41, CDK13, SENP2, PPP2R2C, POLB, CLPX, PCNA, SLC9A7, UBB, NAA38, DNM2, PHKG1, PRDX1, ATP2C1, DBR1, MUS81, BLM
Column: pgen.1003254.s008.xls-Supplementary_Table_S5-Unnamed_5
Caption: RAD27 is one of the most highly genetically connected genes in the yeast genome (**Tables S5**)  Genetic interactors of rad27Δ and cancer mutations.(XLS)  Click here for additional data file

Paper: PMC3561056
